Paper: PMC7773608
Gene lists read by software from the paper's tables and supplementary files (Rummagene). Names were converted to human gene symbols, whatever the organism studied; row order is not kept.

Column: fmicb-11-593295.nxml--Genes
Caption: In total, we identified 271 dysregulated lncRNAs (fold change ≥ 2), of which 15**3**  Top 20 dysregulated mRNAs detected using microarrayHSPB3CGATMPRSS12IFT140HSPA1BHSPA8HSPA6MUC13DKK1DCDC2XRN1FBXO9HSPA1LMGPPSG3PSG7ATP6V0A4LAMA1ZBTB5GKN2
Genes (20): CHAC1, CTH, CAMP, FGF21, CA9, CALCB, PDE9A, TNFSF13B, TRIB3, PCK2, FZD10, DDIT3, APOBEC3A, STC2, AKNA, DCAF8L1, STRIP2, TXNIP, PAPOLA, MAPKAPK3

Column: fmicb-11-593295.nxml--Genes_1
Genes (20): FBXO9, LAMA1, MGP, DKK1, ATP6V0A4, HSPA1B, HSPA1L, HSPA8, HSPB3, GKN2, ZBTB5, HSPA6, MUC13, CGA, DCDC2, PSG3, TMPRSS12, PSG7, IFT140, XRN1
